Source: Rummagene, which extracts columns of genes from supplementary tables. Genes are given as human symbols even where the study used another organism, and not in the table's order.

Genes (49): AR ASCL1 AURKA CBX5 CCND1 CREB1 ENO2 ETV1 EZH2 FOXA1 FOXA2 FOXB2 GIT1 KDM1A KLK2 KLK3 LIFR LIN28B MEAF6 MYCN NCAM1 NKX3-1 ONECUT2 PARP1 PCDH11Y PEG10 PHF21A PHF8 POU3F2 POU3F4 PRKCI PTEN RB1 REST RET SLFN11 SMARCA4 SOX2 SRRM4 STAT3 SYP THBS1 TP53 TTF1 WLS WNT11 WNT7B ZBTB24 ZBTB46
Column: 41416_2023_2417_MOESM1_ESM.docx-6-Genes
Caption: Two biopsy punches (~**1**)  Supplementary Materials

Genes (30): ABRAXAS1 ATM BABAM2 BARD1 BLM BRCA1 BRCA2 BRIP1 CLSPN DNA2 EME1 EME2 ERCC4 EXO1 H2AX H2BC14 H4C16 H4C4 HERC2 HUS1 KAT5 MRE11 NBN PARP1 POLD1 POLD2 POLD3 POLE POLE2 POLE4
Column: 41416_2023_2417_MOESM1_ESM.docx-7-Gene_Symbol
Caption: Two biopsy punches (~**1**)  Supplementary Materials

Genes (32): FANCA FANCD2 MLH1 MSH2 MSH6 PPP4C RAD1 RAD51C RAD51D RBBP8 RFC2 RFC5 RMI1 RMI2 RNF168 RNF4 RNF8 RPA1 RPA2 RPS27A SPIDR SUMO1 SUMO2 TIPIN TOPBP1 TP53BP1 UBB UBC UBE2I UBE2N XRCC1 XRCC2
Column: 41416_2023_2417_MOESM1_ESM.docx-7-Gene_Symbol_1
Caption: Two biopsy punches (~**1**)  Supplementary Materials

Paper: PMC10628190
